Paper: PMC7957482
Gene lists read by software from the paper's tables and supplementary files (Rummagene). Names were converted to human gene symbols, whatever the organism studied; row order is not kept.

Column: ijms-22-02442.nxml--Gene
Caption: were independent factors for the survival status and time of 212 cervical cancer cases. **Table 3**  The IRGs involved in the predictive modelAPODTFRCGRNCSKHDAC1NFATC4BMP6IL17RDIL3RALEPR
Genes (10): IL3RA IL17RD APOD GRN BMP6 CSK HDAC1 NFATC4 TFRC LEPR
